Paper: PMC8636751
Source: Rummagene, which extracts columns of genes from supplementary tables. Genes are given as human symbols even where the study used another organism, and not in the table's order.

Column: DataSheet1.docx-1-Antibodies
Caption: Click here for additional data file
Genes (6): CD34, POU5F1, PTPRC, SOX2, SPN, TFRC

Column: DataSheet2.xlsx-down_regulation-Gene_Symbol
Caption: Click here for additional data file
Genes (266): AADACL3, AASS, ABHD14A-ACY1, ACTA1, ADAMTSL5, ADH1B, ADRB3, AHSG, AKR1C1, ALB, ALDH1A3, ALDOB, ALKAL1, ALOX12, ALPG, ANXA2, APELA, APOA2, APOC2, APOH, AQP4, ARID3C, ASIC3, BAHCC1, BCL2L14, BHMT, BMP8A, BNC1, BSND, C1QL1, C1QL4, C3orf80, C4B, CA10, CALML4, CAV1, CAV2, CCDC159, CCDC188, CCDC71L, CCER2, CCN1, CCR10, CD101, CDRT4, CFB, CHAD, CIITA, CKMT2, CLC, CLDN11, CLEC18C, CLMB, CNR1, COL12A1, COL4A3, COL9A3, COLEC12, COX6B2, CPNE7, CTAG1B, CTRL, CXCL14, CYP11A1, CYP26B1, CYP2E1, CYS1, DEPDC4, DLEC1, DLL4, DMRTB1, DOC2B, DRD4, EBF3, EFEMP2, ELF4, ENTREP1, FAM241A, FAM24B, FBXO24, FETUB, FEZF1, FGA, FGB, FGF8, FGFR3, FGG, FMC1, FOXG1, FOXI2, FXYD4, GAL3ST4, GALR1, GC, GCNT4, GDNF, GMPR, GPR35, GPR83, GREM1, GRPR, GSTM5, H2BC21, H3C2, HCN3, HES2, HIGD2A, HP, HPR, HPX, HRG, HTR1A, IER3, IFIT3, IFITM2, IGFLR1, IGIP, IL40, INS-IGF2, INSL6, INSM1, IRX1, ITIH2, ITPRID1, JAML, KCNJ3, KCNJ4, KIF12, KLHDC8A, KLHDC9, LAMA3, LCAT, LDHAL6A, LEP, LEPROT, LGI4, LHFPL6, LHX4, LIMS2, LMNTD2, LMO7, LMOD1, LOC105375116, LOC105376722, LOC107987433, LPL, LRFN5, LRRN4, MAFA, MAG, MC1R, MICOS10-NBL1, MSANTD1, MSMP, MTURN, MYCT1, MYH2, MYL11, MYOCD, NBL1, NCR1, NDNF, NEBL, NEDD9, NEURL1, NKX2-8, NKX3-2, NLRP10, NOG, NOTUM, NPIPB8, NPPB, NR4A2, NR5A1, NRP1, NT5E, NTF4, NTNG1, NXNL2, NXPH1, OC90, OR2B2, OR52A1, OTX1, PABPC1L2A, PAK6, PARD3B, PCDH10, PCDHGA12, PDGFB, PDGFRB, PHKG2, PKHD1L1, PLGLB1, PLSCR3, PPP4R4, PRELP, PRKAR2B, PROB1, PROC, PRR35, PRR4, PRSS1, PTGES3L, PTPRCAP, RASGEF1C, RASGRF2, RASL10A, RASSF9, RBP4, RGS5, RIPOR1, RIPOR2, RNF152, RPRML, RSPH9, S1PR1, SERPINA1, SERPINB9, SERPINI2, SEZ6, SGCA, SIX2, SLC7A14, SLC9A3, SLC9A9, SLITRK1, SMPD3, SOX3, SPATA16, SPATA9, SPMIP2, SPMIP8, STAC, STON1-GTF2A1L, SULT1A4, SYTL2, TAGLN, TBC1D21, TBC1D3F, TBX20, TBX3, TCF21, TEK, TEX13C, TF, TGFBR3L, TMC1, TMEFF2, TMEM200B, TNC, TNFAIP6, TNFAIP8L2-SCNM1, TNFSF12, TNNC1, TNNT2, TSPAN7, TTC39C, TTR, TULP2, TWIST1, TYMP, UGT2B7, VIM, ZNF391, ZNF816-ZNF321P
